Gene lists read by software from the paper's tables and supplementary files (Rummagene). Names were converted to human gene symbols, whatever the organism studied; row order is not kept.

Genes (5): CENPB, GAPDH, MMP2, MMP9, TCEAL1
Column: dddt-9-2033.nxml--Gene
Caption: the reference gene. Primers used for real-time polymerase chain reaction detection are listed in **Table 1**  List of primers used for quantitative real-time polymerase chain reactionFoxM1p21Cyclin D1CENP-BCdc25bSurvivinMMP-2MMP-9GAPDH

Paper: PMC4396583
